Paper: PMC5125853
Gene lists read by software from the paper's tables and supplementary files (Rummagene). Names were converted to human gene symbols, whatever the organism studied; row order is not kept.

Column: v1.xml-Table_2-Gene
Genes (7): BANK1, BLK, CSK, FCGR2B, IRF5, PRDM1, PTPN22
